Paper: PMC11668345
Gene lists read by software from the paper's tables and supplementary files (Rummagene). Names were converted to human gene symbols, whatever the organism studied; row order is not kept.

Column: Table1.docx-0-Cytokine
Genes (15): IL4 CCL2 IL15 EGF CD40LG ICOS IL5 CCL5 IL18 IL17A IL6 IL21 CTLA4 IL10 IL2
